Paper: PMC5559723
Gene lists read by software from the paper's tables and supplementary files (Rummagene). Names were converted to human gene symbols, whatever the organism studied; row order is not kept.

Column: fpsyg-08-01311.nxml--Unnamed_1; fpsyg-08-01311.nxml--Unnamed_0; fpsyg-08-01311.nxml--Conditions; fpsyg-08-01311.nxml--PREVIOUS_CONDITION
Caption: Table **4**  Log-transformed mean reading time (St. Dev.): Condition × Previous ConditionC1C2C3C4C5C66.077
Genes (5): C3, C6, C5, C2, C4A
